Paper: PMC5308744
Source: Rummagene, which extracts columns of genes from supplementary tables. Genes are given as human symbols even where the study used another organism, and not in the table's order.

Column: oncotarget-07-62533-s002.docx-0-Gene_name
Caption: present in HPDE to obtain only cancer-specific variants, which left us with 623 variants (**Supplementary Table S2**)
Genes (60): ABO, ALDH1A1, AP1G1, ARAP2, BTBD16, CCDC169, CCDC169-SOHLH2, CHI3L1, COL11A2, DDIAS, DNAAF2, DNAJB11, FCN2, FEZ2, FPR1, GGA3, HKDC1, HTR3D, IGF2R, IGSF5, KCNK4, KIAA0753, KRT13, KRTAP11-1, LMO7, MCPH1, MPEG1, MRM1, MTMR6, MYCBPAP, NBR1, NELL1, NHLRC2, NRAP, NUGGC, OCEL1, OR5AN1, OR5AR1, OR5D13, OR5H6, OR6C65, OR6K2, OR8U8, PGLYRP3, PKD1L2, PLCD1, RGS11, SLC28A1, SUCLG2, SURF6, TEDC1, TESPA1, TIAM2, TMCC1, TPPP2, TRIOBP, TRPA1, TTC29, VARS2, ZNF519

Column: oncotarget-07-62533-s002.docx-0-Gene_name_1
Caption: present in HPDE to obtain only cancer-specific variants, which left us with 623 variants (**Supplementary Table S2**)
Genes (56): ADAM15, ADNP, ALDH2, AMBN, AP1G2, ARSD, CCDC149, CCP110, CFAP77, CIROZ, CWC22, DOCK5, FAM149B1, FAM194C, FYRD1, GARIN1B, IGSF10, IL17RD, IL36R, KRT36, MROH5, MYO10, MYOM2, NMBR, OR10G9, OR1A1, OR1I1, OR4C46, OR56B1, OR5D14, OR7D2, PCDHGA1, PCDHGA2, PCDHGA3, PCDHGA4, PCDHGA5, PCDHGA6, PCDHGA7, PCDHGA8, PCDHGB1, PCDHGB2, PCDHGB3, PCDHGB4, PCDHGB5, PLB1, PLOD3, PUS1, RAET1E, RSPH4A, SGSH, TAPBPL, TCF7L2, TP53BP1, TTC24, ZNF195, ZNF30

Column: oncotarget-07-62533-s002.docx-0-Gene_name_2
Caption: present in HPDE to obtain only cancer-specific variants, which left us with 623 variants (**Supplementary Table S2**)
Genes (57): ACSM3, ACTBL2, ACTL9, ADGRG4, AGT, AHSG, BIVM-ERCC5, BPI, C3orf70, CCDC185, CDH23, CHRNA9, COL6A6, ERCC5, ERI2, ERV3-1, F2, F5, FEZ1, GARIN1A, GOLGA1, GPC5, HACL2, INMT, KHDC3L, KLF10, KRT3, LMF1, MAGEB16, MAST3, MTA1, MYBBP1A, MYRIP, NFATC3, NIN, NME8, NUTM1, OR2B11, OR2K2, PCDHGA10, PCDHGA11, PCDHGA9, PCDHGB6, PCDHGB7, PRPH, RAB11FIP2, RALGPS1, SCRIB, SIRAL2, SYT8, TAS2R7, TEX55, TPO, TPSG1, TRAPPC11, TRIP11, USP6

Column: oncotarget-07-62533-s002.docx-0-Gene_name_3
Caption: present in HPDE to obtain only cancer-specific variants, which left us with 623 variants (**Supplementary Table S2**)
Genes (57): ACTRT2, ADGRE2, AFAP1, ALDH5A1, ALPK2, BAG3, BOC, C1R, CACNA1H, CD101, CDC20B, CFAP74, CRNN, DCAF4, DHDH, DOP1A, DSPP, EML2, FAM171A1, FAM53B, GBP3, GORASP2, HHIPL2, HSF5, IFI44L, IL4I1, IQGAP2, ITGA1, KIAA1210, MICA, MOV10L1, MTHFSD, MYBPC1, MYOM3, MZF1, NIBAN3, NUP62, OR1J2, OR52L1, P2RY11, PATJ, PLEKHH1, PPAN-P2RY11, PRICKLE1, PRIM2, PRODH2, SCARF1, SCUBE2, SPG11, TDG, TEX13B, TNK2, TNS1, TTC9, USP29, USP45, VN1R5

Column: oncotarget-07-62533-s002.docx-0-Gene_name_4
Caption: present in HPDE to obtain only cancer-specific variants, which left us with 623 variants (**Supplementary Table S2**)
Genes (58): ACOX1, AK1, AMACR, AOC2, BANK1, CDH11, CHURC1-FNTB, COL16A1, COL4A3, COL9A2, CX3CR1, DELE1, EFCC1, ENPEP, FAM170A, GTF2E1, GTPBP3, GUCY2D, IMPG1, LRP10, LRRFIP1, MOCOS, MPHOSPH10, MTUS1, MUSK, NEK5, NIPSNAP3B, NKTR, NOX5, NUAK2, ONECUT2, PAK6, PALD1, PDZRN4, PHF21A, PPARGC1A, PRR5, PRR5-ARHGAP8, PRUNE1, PZP, RAB15, RIN3, RRS1, SHROOM3, SPEF2, SPESP1, SPNS3, TBC1D1, TNFRSF13B, TNRC6C, TRIM31, TRIM45, TSKU, TTF1, UROC1, ZMIZ2, ZNF484, ZSCAN5A

Column: oncotarget-07-62533-s002.docx-0-Gene_name_5
Caption: present in HPDE to obtain only cancer-specific variants, which left us with 623 variants (**Supplementary Table S2**)
Genes (59): ACAT2, ALDH1L1, ANKRD16, BMP2K, BRME1, BST1, C9orf50, CCRL2, CD320, CEP120, CHMP4A, COL15A1, DKKL1, EHHADH, ERICH6B, EZH2, FTSJ3, GASK1A, GRID1, HEATR1, HHAT, IQCE, ITGA8, KRT71, KRT83, LNPEP, LTBP2, MINK1, MMP27, MTRR, MYO15A, NAV1, ODAPH, OR52J3, OR8D2, PDIA4, PDLIM5, PDLIM7, PTPA, RABL6, RGS22, RNF43, RP1, RPGRIP1L, SERPINA9, SLC14A1, SLC22A14, SLC52A1, SPATA31G1, SPINK5, SVOPL, SWT1, TCF7, TOP1MT, TTLL5, USP35, WDR55, YDJC, ZNF761

Column: oncotarget-07-62533-s002.docx-0-Gene_name_6
Caption: present in HPDE to obtain only cancer-specific variants, which left us with 623 variants (**Supplementary Table S2**)
Genes (59): ABCB5, ABCC4, ADARB2, APOL5, AQP11, C2CD2L, CCDC8, CCT3, CFAP161, CHIA, CIP2A, COBL, COL10A1, CPT1B, CTSS, CYP4F2, DMBT1, DUSP6, E2F2, EVC, GALNT2, GLI1, GRIN3B, HEMK1, HIVEP1, IRF6, KCTD20, KDM6B, KRT76, LAMB3, LAMB4, MATN2, MGAM, MRPL37, NIPSNAP3A, NKAIN4, NOD1, NT5DC1, OXER1, P4HA3, PADI3, PCDH15, PDCD1, PEPD, PITRM1, PNLIPRP3, PNMA2, PRMT6, PYCR3, PYGB, QRICH2, RBBP8NL, SNAP47, SULT1C3, TADA1, TRAK2, ZNF140, ZNF546, ZNRF4

Column: oncotarget-07-62533-s002.docx-0-Gene_name_7
Caption: present in HPDE to obtain only cancer-specific variants, which left us with 623 variants (**Supplementary Table S2**)
Genes (59): ACIN1, AKAP3, CAPN13, CCR5, CERS4, CTU1, CYP4A22, CYP4F8, DKK2, DLGAP5, DMAC2L, DSC1, EGFL6, ETFA, FANCA, FCSK, FMO2, FSIP2, GCOM1, H6PD, HCLS1, IL27, IRS1, KIF4B, KRT39, MAP4K5, MMP7, MRC1, MYZAP, NGFR, NOTCH4, OR10H2, OR2F1, PASK, PCARE, PIK3CG, PLCE1, PMEL, PPP1R3A, PRSS21, RECK, RPGR, SARDH, SH3TC2, SIGLEC6, SPAG17, SPPL2C, TIAM1, TIPIN, TMEM176B, TNXB, TTLL6, USP31, VPS53, VWDE, WDR72, XRCC1, ZKSCAN3, ZNF276

Column: oncotarget-07-62533-s002.docx-0-Gene_name_8
Caption: present in HPDE to obtain only cancer-specific variants, which left us with 623 variants (**Supplementary Table S2**)
Genes (58): ADAMTS16, ANKRD30A, ANKRD6, APOB, CCDC116, CCNJL, CDC6, CDON, CELSR2, CGN, CLDN23, EGFLAM, FBRSL1, GPR101, GSDME, HEXA, IL17RA, INHA, KCNU1, KDELR3, KLHL38, KNL1, LRRC55, LRRC71, METTL27, MINDY4, MROH2B, MYH15, NFXL1, OR10J1, OR4D6, OR4X1, OR5H2, PARP15, PGAM5, PON2, PPARGC1B, RGL3, SAT2, SBF2, SH3RF3, SHBG, SPATA3, SPMIP4, STK36, TAF1B, TAS2R42, TECPR1, TET1, TMC6, TMC8, TMPRSS2, TMPRSS4, TRIML1, TTC21B, TTN, VPS13C, ZNF229

Column: oncotarget-07-62533-s002.docx-0-Gene_name_9
Caption: present in HPDE to obtain only cancer-specific variants, which left us with 623 variants (**Supplementary Table S2**)
Genes (60): ACO2, AKAP11, B4GALNT3, CAMKK2, CAPG, CARD14, CASKIN2, CCDC137, CEP126, CHMP1A, COL24A1, CPN2, CPOX, CRTAP, DDX27, DDX51, DGLUCY, DLG1, GDPD4, GFAP, GGH, GRID2IP, HIPK4, ICOSLG, IGSF22, IQGAP3, KLRB1, LRIT1, LRRN2, LTBP3, MAGEC3, MEFV, MKI67, MYEOV, NQO1, OLR1, OR10Q1, OR2G2, OR51B5, OR51I2, OR6S1, PDCD6IP, PLA2G4D, PLEKHG5, PLPP2, POLR3H, PUDP, RAI1, RIC8A, RNASET2, SAXO5, SLC15A2, SLC2A7, SLCO1C1, SP110, TBX6, TEKT1, TLR10, VARS1, WDR90

Column: oncotarget-07-62533-s002.docx-0-Gene_name_10
Caption: present in HPDE to obtain only cancer-specific variants, which left us with 623 variants (**Supplementary Table S2**)
Genes (33): ARSB, BTD, C10orf71, C7, CBR3, CFH, CPVL, FBXO34, FGF2, FGFBP3, FUT2, GPC4, HELT, HUNK, IDO2, KIF20B, LCTL, LVRN, MPDU1, MTCH2, NEK4, NUDT6, NXPE1, OR51B2, OR51G1, PLA2G7, PLEKHG2, SAMD9, SLC7A9, SVEP1, TCF3, TSBP1, WNK2
